Paper: PMC4695847
Gene lists read by software from the paper's tables and supplementary files (Rummagene). Names were converted to human gene symbols, whatever the organism studied; row order is not kept.

Column: cells-04-00569.nxml--Protein
Genes (16): PARP6, PARP12, MACROD1, MACROD2, SIRT6, SIRT4, PARP10, PARP9, PARP15, TIPARP, PARP16, PARP4, PARP14, PARP3, PARP8, ZC3HAV1
